Paper: PMC3939477
Source: Rummagene, which extracts columns of genes from supplementary tables. Genes are given as human symbols even where the study used another organism, and not in the table's order.

Column: viruses-06-00661.pdf-0-Target_protein
Genes (5): CALR, LAMP1, TGOLN2, CD63, EEA1
